Source: Rummagene, which extracts columns of genes from supplementary tables. Genes are given as human symbols even where the study used another organism, and not in the table's order.

Genes (2144): A2ML1, A4GNT, AAK1, AATF, ABCA3, ABCA4, ABCA7, ABCF2, ABCG5, ABI1, ABRAXAS1, ACACA, ACAN, ACIN1, ACOT2, ACOT9, ACOX3, ACSBG2, ACTBL2, ACTN1, ACTN4, ADAMTS20, ADAR, ADD3, ADGRG4, ADGRG6, ADNP, ADNP2, ADPRM, AFAP1L1, AFAP1L2, AFDN, AFF1, AFF2, AFF4, AFG2A, AGFG1, AGO2, AGPS, AHCTF1, AHCY, AHCYL1, AHDC1, AHNAK, AHNAK2, AHSA1, AK4, AK9, AKAP1, AKAP11, AKAP17A, AKAP8, AKAP9, ALDH18A1, ALMS1, ALYREF, AMER1, AMOT, ANAPC1, ANK2, ANK3, ANKRD11, ANKRD12, ANKRD17, ANKRD26, ANKRD28, ANKRD31, ANKRD36, ANLN, ANXA1, ANXA2, AP1M1, AP2B1, AP3D1, AP4E1, APBB1, APBB2, APC, APOB, APP, ARFGAP1, ARFGAP2, ARFGEF2, ARGLU1, ARHGAP15, ARHGAP17, ARHGAP21, ARHGAP23, ARHGAP29, ARHGEF10L, ARHGEF25, ARHGEF40, ARID1A, ARID1B, ARID2, ARID4B, ARID5B, ARL15, ARL6IP4, ARMCX3, ARMCX4, ASAP1, ASCC3, ASH1L, ASPSCR1, ATAD2, ATF7IP, ATG2B, ATN1, ATP13A2, ATP13A3, ATP1A1, ATP2A2, ATP5F1A, ATP5F1B, ATP5MF-PTCD1, ATP5PO, ATP6V1A, ATP6V1H, ATP8B2, ATR, ATRX, ATXN2, ATXN2L, AUTS2, BACH1, BAIAP2, BANP, BAP1, BAZ1A, BAZ1B, BAZ2A, BAZ2B, BBS9, BBX, BCKDHA, BCL11A, BCL11B, BCL9, BCL9L, BCOR, BCORL1, BDKRB2, BDNF, BEND3, BHLHE40, BIRC6, BLM, BLTP1, BMP2K, BMS1, BNC2, BOD1L1, BOP1, BORA, BPTF, BRCA2, BRCC3, BRD4, BRD7, BRD8, BRIP1, BRIX1, BRPF1, BSN, BTBD3, BTK, BTN2A2, BUB3, BUD13, BYSL, C1GALT1C1, C1orf116, C1orf35, C8A, CA10, CACNA1B, CACNA1G, CACTIN, CACUL1, CAD, CADM1, CADPS2, CAGE1, CAND1, CAND2, CAPRIN1, CAPZA1, CAPZB, CARD14, CASD1, CASP8AP2, CASS4, CASZ1, CATSPERD, CATSPERT, CAVIN1, CBLL1, CBX2, CBX3, CBX4, CBX5, CBX8, CCAR1, CCAR2, CCDC102A, CCDC150, CCDC174, CCDC18, CCDC183, CCDC39, CCNB1, CCNB3, CCNC, CCNK, CCNT1, CCP110, CCR8, CCSER2, CCT2, CCT5, CCT6A, CCT8, CCZ1, CD2AP, CD2BP2, CD63, CDC14B, CDC20, CDC40, CDC42BPB, CDC42EP3, CDC5L, CDC7, CDC73, CDCA2, CDCA5, CDK11A, CDK12, CDK5RAP2, CDKL5, CDKN2AIP, CDYL, CEBPB, CEBPZ, CECR2, CELF1, CELSR2, CENPC, CENPE, CENPF, CENPN, CENPU, CEP104, CEP128, CEP131, CEP135, CEP152, CEP164, CEP170, CEP170B, CEP192, CEP250, CEP350, CEP63, CEP95, CEP97, CEPT1, CFAP46, CFAP54, CFDP1, CFL1, CFTR, CGNL1, CHAF1A, CHAMP1, CHD1, CHD2, CHD4, CHD6, CHD7, CHD8, CHD9, CHERP, CHKA, CHORDC1, CHRNA9, CHST3, CIAPIN1, CIC, CILK1, CILP, CIP2A, CIRSR, CKAP2, CKAP5, CLASP1, CLASP2, CLASRP, CLCN4, CLHC1, CLIC3, CLINT1, CLSPN, CLTC, CMTR1, CNDP1, CNGA3, CNGB3, CNN2, CNN3, CNNM2, CNOT1, CNOT12, CNOT8, CNTN1, CNTRL, CNTROB, COBLL1, COIL, COL24A1, COL5A1, COL6A3, COL6A5, COMMD10, COPA, COPS3, COPS8, COQ6, CORO1C, CORO7, CPO, CPOX, CPS1, CPSF2, CPSF3, CPSF4L, CPSF6, CPSF7, CRAMP1, CRCP, CREB3L3, CREB5, CREBBP, CRKL, CRNKL1, CROCC, CRP, CRYBG3, CSDE1, CSMD3, CSNK1A1, CSNK2B, CSRNP1, CSRP2, CSTF1, CSTF2, CSTF2T, CT45A3, CTBP2, CTDSP2, CTNNA1, CTNNB1, CTNND1, CTR9, CTSB, CTSZ, CTTN, CUL9, CUX1, CWC22, CWC25, CWC27, CWF19L1, CWF19L2, CYB5R1, CYFIP2, CYP4A11, DAAM1, DBF4, DBN1, DCAF13, DCLRE1A, DCN, DCP1B, DCTN4, DDB2, DDHD1, DDX10, DDX11, DDX17, DDX18, DDX20, DDX21, DDX27, DDX39A, DDX3X, DDX42, DDX46, DDX5, DDX50, DDX52, DDX53, DDX6, DEK, DENND1B, DENND4A, DENND4C, DEPDC7, DHCR7, DHRS2, DHX15, DHX16, DHX33, DHX36, DHX38, DHX57, DHX8, DHX9, DIDO1, DIP2B, DIXDC1, DKC1, DLG1, DLG5, DMAC2L, DMAP1, DMD, DMTN, DMXL2, DNA2, DNAAF4, DNAH11, DNAH17, DNAH3, DNAH5, DNAH7, DNAH8, DNAH9, DNAJC13, DNAJC6, DNM1, DNM1L, DNMBP, DNTTIP1, DNTTIP2, DOCK1, DOCK7, DOK1, DOT1L, DPF1, DPF2, DPYSL2, DPYSL3, DPYSL5, DRC10, DSG2, DSN1, DSP, DST, DSTYK, DTNB, DTX2, DUOX1, DUOX2, DUT, DVL1, DVL2, DYNC1H1, E2F6, E2F8, EBF3, EBNA1BP2, ECD, ECI1, ECM2, EDC3, EDC4, EDRF1, EEA1, EEF1G, EEF2, EFHC2, EFHD2, EFTUD2, EGR1, EHD1, EHMT1, EIF2A, EIF2AK3, EIF3A, EIF3B, EIF3C, EIF3D, EIF3F, EIF3J, EIF4B, EIF4ENIF1, EIF4G2, EIF5, EIF6, ELAPOR2, ELAVL1, ELFN1, ELK3, ELOA, ELOVL5, EMD, EME1, EMSY, ENTPD5, ENTR1, EP300, EP400, EPB41L2, EPB41L3, EPB41L4B, EPC2, EPG5, EPHA2, EPHA7, EPM2AIP1, EPN2, EPRS1, EPS15, EPS15L1, ERBIN, ERC1, ERCC3, ERCC5, ERCC6, ERF, ERH, ERO1A, ESCO2, ESF1, ESPL1, ESS2, ESYT1, ETFA, ETV3, ETV6, EVI2B, EXO5, EXOSC10, EXOSC9, EYA3, EZH1, EZR, F8, FABP5, FABP7, FAM120A, FAM120AOS, FAM161A, FAM171A1, FAM184A, FAM184B, FAM193A, FAM50A, FANCD2, FANCE, FANCI, FANCM, FAR2, FARP2, FASN, FAT1, FAT4, FBL, FBRS, FBXO39, FCSK, FDXR, FEM1B, FEN1, FER1L5, FERMT2, FGD6, FGF4, FIGN, FIP1L1, FLACC1, FLII, FLNA, FLNB, FLNC, FLRT3, FLYWCH1, FN1, FN3KRP, FNBP4, FNIP1, FOLH1, FOSL1, FOSL2, FOXA2, FOXJ2, FOXK1, FOXK2, FOXM1, FOXN4, FOXP4, FPGT, FRMD6, FRMPD1, FRMPD3, FRS2, FRYL, FSCN1, FSIP2, FTSJ3, FUBP1, FUBP3, FUS, FXR1, G3BP1, GABRA2, GANAB, GANC, GAPDHS, GARIN5B, GART, GAS2L2, GATA4, GATAD2A, GATAD2B, GBF1, GCN1, GCNT2, GIGYF1, GIGYF2, GLI2, GLMN, GLS, GLYR1, GMEB2, GNAI2, GNB1, GNB2, GNL2, GNL3, GNL3L, GOLGA2, GOLGB1, GON4L, GPATCH1, GPATCH4, GPATCH8, GPD2, GPHRB, GPKOW, GPR132, GPR27, GPR83, GPRIN3, GPT, GRID1, GRIK2, GRM3, GRSF1, GSAP, GSE1, GSPT1, GSR, GTF2E1, GTF2F2, GTF2I, GTF3C1, GTF3C2, GTF3C3, GTF3C4, GTF3C5, GTPBP4, GUCY1A2, GYPC, H1-2, H1-4, H2AC14, H2BC13, H3-3B, H4C1, HACE1, HADHA, HAS2, HAT1, HAUS6, HAUS8, HCFC1, HCFC2, HCN1, HDAC2, HDAC4, HDC, HDGF, HEATR1, HEATR5B, HEATR9, HECA, HECTD4, HELLS, HELQ, HERC2, HERC6, HEXIM1, HHLA1, HIC2, HIRA, HIVEP1, HIVEP2, HIVEP3, HJURP, HK1, HLA-A, HMBOX1, HMCN1, HMGA1, HMGA2, HMMR, HNRNPA0, HNRNPA1, HNRNPA2B1, HNRNPA3, HNRNPAB, HNRNPC, HNRNPD, HNRNPDL, HNRNPF, HNRNPH1, HNRNPH2, HNRNPH3, HNRNPK, HNRNPL, HNRNPM, HNRNPR, HNRNPU, HNRNPUL1, HOXB13, HOXC11, HOXC13, HOXC9, HP1BP3, HPS5, HSD17B10, HSP90AA1, HSP90AB1, HSP90B1, HSPA1A, HSPA5, HSPA6, HSPA8, HSPA9, HSPB1, HSPD1, HSPH1, HTATSF1, HUWE1, HYAL4, HYKK, IARS2, IBTK, ICE1, ICE2, IDE, IFI16, IFRD1, IFT80, IGBP1, IGF2BP2, IGF2BP3, IGFL2, IGFN1, IGSF10, IGSF21, IGSF3, IK, IL1RAPL2, IL4R, ILDR2, ILF3, ILKAP, IMP3, INCENP, ING3, INO80, INO80D, INPP5B, INTS10, INTS12, INTS13, INTS3, INTS6, INTS8, IPCEF1, IPMK, IPO4, IPO7, IPO8, IPO9, IQGAP1, IRF2BPL, IRS1, ISY1, ITGB1, ITPRID2, ITSN2, IWS1, JADE1, JADE3, JAZF1, JCAD, JMJD1C, JPT1, JPT2, JUN, JUNB, JUND, KALRN, KANK1, KANK2, KANSL1, KANSL1L, KANSL3, KAT14, KAT6B, KAT8, KCNH8, KDM2A, KDM3A, KDM3B, KDM5A, KDM6A, KHDRBS1, KHSRP, KIAA0232, KIAA0753, KIAA1217, KIAA1671, KIDINS220, KIF14, KIF18A, KIF18B, KIF20A, KIF20B, KIF22, KIF23, KIF24, KIF26A, KIF4A, KIF5B, KIF7, KIRREL1, KLF10, KLHL31, KLHL32, KLHL9, KMT2A, KMT2B, KMT2C, KMT2D, KMT2E, KNL1, KNOP1, KPNA2, KPNA3, KPNA6, KPNB1, KRI1, KRT18, KRTAP16-1, KTN1, L3MBTL2, L3MBTL3, LAMA2, LAMA3, LAMC2, LAMTOR1, LANCL2, LARP1, LARP1B, LARP4, LARS1, LAS1L, LASP1, LAT2, LBR, LCOR, LCP1, LDB1, LEMD3, LENG8, LGALS1, LILRA6, LIMD1, LIN54, LIN9, LMNA, LMNB1, LMO7, LMTK2, LPCAT2, LPP, LRIG3, LRP1B, LRP4, LRRC36, LRRC53, LRRC7, LRRC8A, LRRIQ1, LRTM3, LSG1, LTN1, LTV1, LUZP1, LY75, LYPLA2, LZTS2, LZTS3, MACF1, MAEA, MAFF, MAGEA4, MAGEB1, MAGEB2, MAGED1, MAGED2, MAGI1, MAGOHB, MAK16, MALT1, MAN2C1, MAOB, MAP1A, MAP1B, MAP2K4, MAP3K12, MAP3K4, MAP4, MAP7D1, MAP7D3, MAPRE1, MAST1, MASTL, MAT2A, MATCAP2, MATR3, MAX, MAZ, MBD1, MBD3, MBD4, MBNL1, MBOAT7, MBTD1, MCAM, MCCC1, MCM10, MCM3AP, MCM4, MCM6, MCM7, MCMDC2, MCRIP1, MDC1, MDN1, MECOM, MED1, MED12, MED13, MED14, MED23, MED26, MEF2D, MEPCE, MERTK, MEX3A, MEX3C, MFAP1, MFN2, MGA, MIA2, MIA3, MICAL3, MIDEAS, MIF, MINDY4, MINK1, MIOS, MIS18A, MIS18BP1, MISP, MKI67, MKS1, MLH1, MLLT10, MLLT6, MMRN1, MMS22L, MNAT1, MNT, MOB4, MON2, MPHOSPH10, MPHOSPH8, MPRIP, MRE11, MROH1, MROH2A, MROH8, MRPS31, MRPS35, MRTFB, MSANTD3, MSH6, MSL2, MSN, MTA1, MTA2, MTCH2, MTCL2, MTDH, MTF1, MTFR2, MTG1, MTMR3, MTREX, MTUS1, MUC1, MUC5AC, MUS81, MX2, MYBL2, MYEF2, MYH1, MYH15, MYH3, MYH7B, MYH9, MYLK, MYO15B, MYO16, MYO18A, MYO19, MYO1A, MYO3A, MYO6, MYOM1, MYOM2, N4BP2, N4BP2L2, NAA25, NAB1, NACA, NACC1, NAP1L1, NAP1L4, NASP, NAT10, NAV1, NAV2, NAV3, NBN, NCAPG, NCAPG2, NCBP2, NCBP3, NCKAP5L, NCOA1, NCOA2, NCOA3, NCOA4, NCOA5, NCOA6, NCOR1, NCOR2, NDC1, NDC80, NDE1, NDNF, NDUFA9, NEB, NECTIN2, NEDD1, NEIL3, NEK1, NEK3, NEK9, NELFA, NELFE, NEO1, NES, NETO2, NF1, NF2, NFAT5, NFATC1, NFATC2, NFATC3, NFATC4, NFIA, NFIB, NFIC, NFIX, NFRKB, NHS, NHSL2, NHSL3, NIFK, NIN, NIP7, NIPBL, NKAP, NKRF, NKTR, NMT1, NOC3L, NOL10, NOL6, NOL8, NOL9, NONO, NOP14, NOP2, NOP56, NOP58, NOSIP, NOTCH2, NPAT, NPLOC4, NPM1, NPM3, NR0B1, NR0B2, NR2C2, NR4A2, NRXN1, NSD1, NSD2, NSD3, NSRP1, NTRK1, NTSR2, NUAK1, NUCLEOLIN, NUDC, NUDT21, NUFIP2, NUMA1, NUMB, NUP107, NUP133, NUP153, NUP155, NUP160, NUP214, NUP35, NUP43, NUP50, NUP62, NUP88, NUP98, NVL, NXF1, NXPE1, ODAD2, ODF2, OFD1, OGT, OIP5, OLFM2, OLFM3, OLFM4, OMG, OR1L1, OR2S2, OR4K14, OR51A2, OR52K1, OR5B17, OR5V1, ORC2, ORC3, OSBPL9, OTUB1, OTUD5, OVCH1, PABPC1, PABPC4, PABPN1, PAF1, PAICS, PAK2, PAK5, PALB2, PALLD, PALM2AKAP2, PALS1, PAN2, PAN3, PANK3, PAPOLG, PAQR3, PAQR5, PARD3, PARK7, PARP1, PARP14, PARP4, PATJ, PATL1, PAXBP1, PC, PCBP1, PCBP2, PCCA, PCCB, PCDH15, PCDH7, PCF11, PCM1, PCMT1, PCNP, PCNT, PCNX2, PCNX3, PCSK1, PDAP1, PDCD11, PDCD6IP, PDE6H, PDE7B, PDHB, PDIA3, PDIA6, PDIK1L, PDLIM3, PDLIM4, PDLIM5, PDLIM7, PDS5A, PEAK1, PER3, PES1, PEX14, PEX5, PFN2, PGR, PGS1, PHAX, PHB1, PHC2, PHF14, PHF2, PHF20L1, PHF21A, PHF3, PHF5A, PHF8, PHGDH, PHIP, PHLDB1, PHLDB2, PHRF1, PI3, PIAS1, PIAS3, PIAS4, PICALM, PIEZO2, PIGB, PIK3C2A, PINX1, PITRM1, PITX1, PKD2L1, PKM, PKP1, PKP2, PKP4, PLEC, PLEKHA5, PLEKHG3, PLEKHM1, PLIN3, PLIN4, PLK1, PLN, PLPP5, PLRG1, PLXNA1, PMEPA1, PMFBP1, PML, PMPCB, PMS1, PNLIPRP3, PNN, POC1B, POC5, POGK, POGZ, POLA1, POLD1, POLD3, POLDIP3, POLE, POLG, POLR1E, POLR2A, POLR2B, POLR3E, POLR3F, POLR3G, POM121, POM121C, PON1, POP4, PPAN, PPFIA1, PPIA, PPIE, PPIG, PPIL2, PPIL4, PPM1B, PPM1D, PPM1G, PPP1CA, PPP1CB, PPP1CC, PPP1R10, PPP1R12A, PPP1R12B, PPP1R13L, PPP1R15B, PPP1R2, PPP1R26, PPP1R9A, PPP1R9B, PPP2R2A, PPP2R5B, PPP2R5C, PPP4R3A, PPP6R3, PPRC1, PQBP1, PRAG1, PRAMEF12, PRCC, PRDM11, PRDM2, PRDX1, PRDX2, PRDX3, PRDX4, PRDX5, PRDX6, PREX1, PRG4, PRICKLE1, PRKAG1, PRKDC, PRP4K, PRPF18, PRPF19, PRPF3, PRPF31, PRPF4, PRPF40A, PRPF40B, PRPF6, PRPF8, PRR11, PRR12, PRRC1, PRRC2A, PRRC2B, PRRC2C, PRRT2, PRX, PSIP1, PSMC3, PSMC5, PSMD2, PSME3, PSME3IP1, PSME4, PSPC1, PTBP1, PTBP3, PTCHD3, PTK2, PTK2B, PTMA, PTPN13, PTPN14, PTPN2, PTPN21, PTPN23, PTPRE, PTPRF, PTPRO, PTPRR, PTPRZ1, PUF60, PUM1, PUM2, PWP2, PXN, PYGL, PYHIN1, QKI, QSER1, R3HDM1, RAB11FIP1, RAB11FIP5, RAB13, RAB18, RABEP1, RABEP2, RABEPK, RACGAP1, RACK1, RAD18, RAD52, RAI14, RALGAPA1, RALY, RAN, RANBP2, RANBP3L, RANGAP1, RAP1GDS1, RAPGEF3, RAPGEF4, RAPGEF6, RAPH1, RARS2, RASAL2, RAVER1, RBBP4, RBBP6, RBBP8, RBM10, RBM11, RBM12, RBM12B, RBM14, RBM15, RBM15B, RBM17, RBM19, RBM22, RBM25, RBM27, RBM34, RBM39, RBM41, RBM44, RBM5, RBM6, RBM7, RBMS1, RBMS2, RBMX, RC3H1, RCC2, RECQL, RECQL4, RECQL5, REPS1, RERE, REV1, REV3L, REXO4, RFC1, RFC4, RGPD5, RGS10, RGS13, RGS9, RHOT2, RIC1, RICTOR, RIF1, RIGI, RING1, RINL, RLF, RNF113A, RNF133, RNF139, RNF169, RNF2, RNF20, RNGTT, RNMT, RNPS1, ROBO1, ROBO2, ROGDI, RP9, RPA1, RPAP3, RPF2, RPL10, RPL11, RPL13, RPL14, RPL15, RPL17, RPL18, RPL18A, RPL19, RPL22, RPL23, RPL24, RPL27A, RPL3, RPL32, RPL38, RPL4, RPL5, RPL6, RPL7, RPL7A, RPL8, RPL9, RPP14, RPRD2, RPS11, RPS12, RPS13, RPS14, RPS15A, RPS16, RPS17, RPS2, RPS20, RPS21, RPS23, RPS28, RPS3, RPS3A, RPS4X, RPS6, RPS6KA1, RPS6KA5, RPS6KA6, RPS8, RRAS2, RRBP1, RREB1, RRP12, RRP15, RRP1B, RRP36, RRP7A, RRP8, RSBN1, RSBN1L, RSF1, RSL1D1, RSRC2, RTF1, RTF2, RTN2, RTN3, RTN4, RUNX1, RUSC2, RUVBL1, RUVBL2, RWDD2A, RXRG, RYK, RYR1, RYR3, SACK1B, SACK1G, SACK1H, SAFB, SAFB2, SALL1, SALL4, SAMD9, SAP130, SAP30BP, SARNP, SART1, SART3, SATL1, SAV1, SBNO1, SCAF1, SCAF11, SCAF4, SCAF8, SCAI, SCFD1, SCFD2, SCMH1, SCML2, SCN4A, SCRIB, SDR16C5, SEC16A, SEC22B, SEC23IP, SEC24B, SEMA3G, SENP1, SENP3, SERBP1, SERPINA6, SERPINB5, SERPINB8, SERPING1, SERPINH1, SETD1A, SETD1B, SETD2, SETX, SF1, SF3A1, SF3A3, SF3B1, SF3B2, SF3B3, SFMBT2, SFPQ, SFR1, SFSWAP, SGO1, SGO2, SH3BP4, SH3GL2, SH3PXD2B, SH3TC1, SHANK1, SHANK3, SHCBP1, SHROOM2, SHROOM3, SHTN1, SIN3A, SIPA1, SIPA1L3, SIRT1, SIX4, SKA3, SKIL, SLAIN2, SLC12A1, SLC25A17, SLC25A3, SLC25A5, SLC25A6, SLC26A2, SLC2A1, SLC2A14, SLC39A14, SLC3A2, SLC46A2, SLC4A1AP, SLC4A8, SLC7A11, SLC7A14, SLC7A2, SLC7A5, SLC9C2, SLCO1B1, SLCO1C1, SLF2, SLFN12, SLITRK6, SLTM, SLU7, SLX4, SLX9, SMARCA1, SMARCA2, SMARCA4, SMARCA5, SMARCAD1, SMARCB1, SMARCC1, SMARCD1, SMARCD2, SMARCD3, SMARCE1, SMC1A, SMC2, SMC3, SMCHD1, SMG7, SMG9, SMN1, SMNDC1, SMPD2, SNAP23, SNAP29, SNAPC3, SNRNP200, SNRPC, SNRPD1, SNRPD2, SNRPD3, SNRPE, SNRPF, SNRPN, SNW1, SNX1, SNX32, SNX9, SOCS7, SON, SORBS1, SORBS2, SOX9, SP2, SPAG5, SPAG9, SPATA2, SPDL1, SPDYE4, SPECC1, SPEF2, SPEN, SPG7, SPO11, SPTAN1, SPTBN1, SPTY2D1, SRCAP, SREK1, SRFBP1, SRP14, SRP54, SRP68, SRP72, SRPK2, SRPRA, SRPRB, SRRM1, SRRM2, SRRM5, SRSF10, SRSF11, SRSF3, SRSF6, SRSF7, SS18L1, SSR4, SSRP1, ST7, ST7L, STAMBPL1, STARD3, STARD9, STAT3, STAU1, STAU2, STEAP1, STEAP3, STIM1, STK3, STMN1, STON2, STRAP, STRIP2, STRN, STRN3, SUCLG1, SUGP1, SUGP2, SULT1A4, SUPT16H, SUPT20H, SUPT5H, SUPT6H, SURF4, SURF6, SUZ12, SVIL, SWT1, SYCP2, SYF2, SYMPK, SYN2, SYNCRIP, SYNE1, SYNE2, SYNE3, SYNJ2, SYNPO, SYNRG, SYTL2, SYTL4, SZT2, TACC1, TADA3, TAF1, TAF15, TAF1A, TAF2, TAF3, TAF4, TAF6, TAF7L, TAF9, TAGLN2, TANC2, TARDBP, TASOR, TASOR2, TBC1D22A, TBC1D30, TBCEL, TBL2, TBL3, TBX3, TCERG1, TCF12, TCF20, TCHHL1, TCOF1, TCP1, TDG, TDP2, TDRD1, TDRD12, TDRD7, TDRD9, TEAD1, TEAD4, TEC, TEKT4, TENM2, TENM3, TESMIN, TET1, TET2, TET3, TEX10, TEX2, TFAP4, TFCP2, TFDP1, TFE3, TFIP11, TGS1, THOC2, THOC3, THRAP3, THY1, TIAM1, TIGD2, TJP1, TJP2, TLK2, TLN1, TLN2, TLR4, TMEM108, TMEM131, TMEM156, TMEM181, TMEM201, TMEM209, TMEM245, TMF1, TMOD3, TMPO, TMPRSS2, TMX2, TNC, TNPO1, TNRC6A, TNRC6B, TNS1, TNS3, TOMM70, TONSL, TOP2A, TOP2B, TOP3B, TOPBP1, TOX4, TP53BP1, TP53BP2, TPH1, TPM3, TPR, TPX2, TRAF3IP2, TRAK1, TRAPPC11, TRAPPC8, TRERF1, TRIM24, TRIM25, TRIM28, TRIM33, TRIM37, TRIP12, TRMT1, TRMT44, TRPM1, TRPM7, TRPS1, TRRAP, TSEN2, TSHR, TSHZ3, TSPAN18, TSPYL2, TSPYL5, TSR1, TTC14, TTC28, TTC29, TTC4, TTC8, TTC9C, TTF2, TTN, TUBA1B, TUBA1C, TUBB, TUBGCP3, TUFM, TWF1, TXN, TXNDC12, TXNDC5, TXNL1, TYK2, TYW5, U2AF2, U2SURP, UBAP2, UBAP2L, UBE2O, UBE3B, UBE4B, UBN1, UBN2, UBR4, UBR5, UBTF, UCHL3, UFD1, UGT8, UHRF1, UIMC1, UNC13A, UNK, UPF1, UPP1, UQCRC1, URB1, USP10, USP15, USP16, USP27X, USP28, USP34, USP36, USP38, USP40, USP42, USP5, USP54, USP7, USP8, UTP14A, UTP18, UTP20, UTP3, UTRN, VAPA, VAPB, VARS1, VASH2, VCL, VDAC1, VDAC2, VDAC3, VEZF1, VGLL4, VIM, VIRMA, VPS13A, VPS13B, VPS13C, VPS54, VPS8, VWA5A, VWA8, WAC, WAPL, WASHC2A, WASHC2C, WASL, WBP11, WDFY1, WDHD1, WDR18, WDR19, WDR3, WDR33, WDR35, WDR36, WDR43, WDR46, WDR55, WDR70, WDR87, WDTC1, WIPI2, WIZ, WLS, WRN, WRNIP1, WWC2, WWTR1, XAB2, XIAP, XIRP2, XPC, XRCC5, XRCC6, XRN1, XRN2, YAP1, YEATS2, YES1, YLPM1, YTHDC1, YTHDF1, YTHDF2, YTHDF3, YWHAQ, YWHAZ, YY1AP1, YY2, ZAN, ZBED4, ZBTB1, ZBTB10, ZBTB11, ZBTB21, ZBTB33, ZBTB7A, ZC3H11A, ZC3H13, ZC3H15, ZC3H18, ZC3H3, ZC3H4, ZC3H7A, ZC3HAV1, ZCCHC17, ZCCHC3, ZCCHC7, ZCCHC8, ZDBF2, ZDHHC5, ZFAT, ZFC3H1, ZFHX3, ZFP36L1, ZFP36L2, ZFP91, ZFR, ZFYVE1, ZGRF1, ZHX1, ZHX2, ZMAT2, ZMYM2, ZMYM3, ZMYM4, ZMYM6, ZNF106, ZNF12, ZNF136, ZNF148, ZNF185, ZNF207, ZNF217, ZNF24, ZNF268, ZNF280C, ZNF280D, ZNF281, ZNF292, ZNF316, ZNF317, ZNF318, ZNF324, ZNF326, ZNF347, ZNF362, ZNF384, ZNF407, ZNF43, ZNF451, ZNF462, ZNF479, ZNF484, ZNF512, ZNF516, ZNF518A, ZNF532, ZNF536, ZNF540, ZNF585A, ZNF592, ZNF608, ZNF609, ZNF629, ZNF638, ZNF644, ZNF654, ZNF687, ZNF711, ZNF746, ZNF780B, ZNF8, ZNF804A, ZNF823, ZNF85, ZNHIT6, ZSCAN18, ZSCAN25, ZSCAN32, ZSWIM5, ZSWIM8, ZW10, ZYX, ZZZ3
Column: pbio.3001543.s011.xlsx-SAINTexpress_results-Untreated_n_3_vs_CRAPome_controls
Caption: the experimental conditions, and node edges represent the SAINTexpress BFDR. Raw data are in **S2 Table**  Proximity labelling mass spectrometry raw data and SAINTexpress-derived results from untreated and UV-treated samples.Related to Figs 5I–5K and S4D.(XLSX)  Click here for additional data file

Paper: PMC9584372 (part 1 of 3)
